Source: Rummagene, which extracts columns of genes from supplementary tables. Genes are given as human symbols even where the study used another organism, and not in the table's order.

Genes (179): STAP2 KRI1 ZMAT2 RSF1 TAF1A C1orf35 INTS1 SETD2 SYNPO KIF7 ETV2 CLDN7 FUBP3 BICC1 FMN2 CROCC COMP SMC1A TOP2A DACH2 STIL CCDC88B RGS20 TMEM35A FGD4 PLEKHA5 PPCDC ANO2 LIMA1 BTBD8 KIFC1 JMJD1C NDUFB2 TRIM62 TSPAN11 ZNF638 LMO7 ANKRD11 WDR90 ZC3H12B CDH9 BARX1 POC5 WEE1 SZT2 EML1 TRPC5 ITGA9 ADAM15 ALAD KIAA1143 EIF3A YLPM1 DSP SSH2 MED9 SENP1 CPAP HS6ST3 TIMP3 EEIG1 HMMR CEP120 CPEB2 DBF4B ARHGEF17 BANF2 CKAP2 ZBTB7B CSPP1 DZIP1L BCL2 MICAL3 CIT CKAP5 NKX6-2 NIN N4BP2 THOC2 SLC46A1 SACK1H HSPA12A CEP290 SYT6 SMTN ADAR NRIP1 SLCO4A1 CRYL1 WNK2 DDX25 KIAA1217 CKAP2L CNTNAP1 SPINT1 IGSF8 PCM1 MAP7 SH3D19 LAMB1 TRAF2 FZD4 FBXO16 CENPF TPX2 GTF2H5 HS1BP3 UPF3B EIF1AD GTF3C6 MATCAP2 MPHOSPH10 MNS1 PRPF40A ARHGEF15 HIVEP3 CROT LRP1B MYO3A FLAD1 ZAP70 MYH9 CSRNP3 GJC2 ATRNL1 MAP2 SLTM FMNL2 CFAP210 MKI67 CEP152 MAP7D3 ANLN CLSPN AGO1 MIS18BP1 APC TFE3 OFD1 KNL1 COL9A3 EZH1 NR2E3 CEP135 ERBB2 ARHGAP21 CGNL1 PITPNC1 GPM6A STX1A ZNF106 LEO1 SPIRE2 GOLIM4 TAF3 USPL1 AFF2 SRSF11 SUPT6H AMOTL2 TASOR ASTN1 SHTN1 CLIP1 SPEN MGA GALNTL6 HSPA2 PRKDC CFAP47 CCDC66 IFT172 ZNF518A UTP3 ADGRV1 EPDR1 CPEB4 MICU1 MON1B
Column: supp_E11-07-0629_mc-E11-07-0629-s05.xlsx-Merged_MT-RNAs_and_homologs-Ensembl_Associated_Feature_Name
Caption: Supplemental Materials

Paper: PMC3216657
